Paper: PMC11347332
Source: Rummagene, which extracts columns of genes from supplementary tables. Genes are given as human symbols even where the study used another organism, and not in the table's order.

Column: fnins-18-1416093.nxml-Table_1-Unnamed_0; Table_1.DOCX-0-Table_1_Demographic_clinical_and_genetic_data_of_HSP_patients_and_healthy_control_group
Genes (9): ATL1, KIF1A, KIF5A, REEP1, REEP2, SPAST, SPG11, SPG7, WASHC5
